Source: Rummagene, which extracts columns of genes from supplementary tables. Genes are given as human symbols even where the study used another organism, and not in the table's order.

Genes (10): ATP5PF, F10, F11, F12, F2, F3, F5, F7, F8, F9
Column: 41598_2024_Article_58029.nxml-Table_8-F; 41598_2024_Article_58029.nxml-Table_9-F

Paper: PMC10978832
